Paper: PMC4453458
Source: Rummagene, which extracts columns of genes from supplementary tables. Genes are given as human symbols even where the study used another organism, and not in the table's order.

Column: bjc2014604a.nxml--Unnamed_1
Caption: 1, and extracted the 32 genes with a positive correlation to pimonidazole immunoscore (P<0.05; **Table 2**)  Pimonidazole gene signatureGene symbolbASF1BASPMBIRC5BUB3CENPECENPUCMTM3DONSONDTLFOXM1G6PDHJURPMCM2MEP1AMTMR2TRIP13ZWINTTDGUNGXRCC6ADMDDIT4DSPFER1L4HILPDAP4HA1PGAM4PKMeRIMKLARNASE4SCDSPAG4
Genes (30): MTMR2, DTL, HILPDA, RIMKLA, SPAG4, DSP, TDG, ADM, G6PD, ZWINT, PGAM4, MEP1A, ASPM, ASF1B, FOXM1, CMTM3, P4HA1, SCD, BUB3, CENPU, MCM2, DONSON, UNG, DDIT4, HJURP, XRCC6, RNASE4, CENPE, BIRC5, TRIP13
